Source: Rummagene, which extracts columns of genes from supplementary tables. Genes are given as human symbols even where the study used another organism, and not in the table's order.

Genes (9): SOD1, FUS, TARDBP, ALS2, SETX, OPTN, VAPB, SPG11, UBQLN2
Column: v1.xml-Table_1-Unnamed_0

Genes (13): PFN1, SOD1, TARDBP, UBQLN2, OPTN, VAPB, SETX, FUS, C9orf72, ALS2, SPG11, VCP, TBK1
Column: v1.xml-Table_1-Unnamed_1

Paper: PMC7409990
